Paper: PMC12371408
Gene lists read by software from the paper's tables and supplementary files (Rummagene). Names were converted to human gene symbols, whatever the organism studied; row order is not kept.

Column: qfaf062.nxml-Table_1-Gene_refGene
Genes (24): GALK2 ATP10A NOTCH1 AGRN SLC10A2 WASHC5 CHRNA9 CYP1B1 NOL12 SLC7A7 SLC6A7 PRKD1 OPRM1 PHKB TSPAN14 CTHRC1 ITPR1 ABCA1 CNTNAP5 EML2 EXT2 ARFRP1 POMT2 ARSI

Column: qfaf062.nxml-Table_3-Gene_refGene
Genes (10): RBM5 DENND4B TBP DNAI7 ANKLE1 CHST15 TNFAIP6 SERPINA1 CD24 ZNF626

Column: qfaf062.nxml-Table_4-Gene_refGene
Genes (14): HNRNPR PRKD1 CTHRC1 IFT88 CYP1B1 AGRN OPRM1 CCDC141 SHANK3 NOTCH1 FOXO6 KCNJ14 WASHC5 CHRNA9

Column: supplementary_table_1_qfaf062.docx-0-Gene_refGene
Genes (32): ADARB2 CCDC141 COX8A ZNF280B ZBBX MALRD1 TACO1 PHF23 SCARA3 TBP KAT14 ZNF626 VSIG4 ADSL CCDC163 SLC6A7 WDR87 SELL IRAG1 LRRC56 CHD1L SLC27A2 ANKLE1 ATXN7 SI ACE ARHGEF28 LACTBL1 CAPS TMEM63A EXTL3 IFT88
